Source: Rummagene, which extracts columns of genes from supplementary tables. Genes are given as human symbols even where the study used another organism, and not in the table's order.

Genes (16): ABCA7 ARPP19 ASPN FOXE1 HNRNPA0 IGBP1 IL17RA ITIH4 KRTAP1-3 NBEAL2 PFDN5 PSMB4 QKI SRSF3 TMC5 TNIP1
Column: IID3-14-e70616-s002.xlsx-GO-geneID

Paper: PMC13812639
